Source: Rummagene, which extracts columns of genes from supplementary tables. Genes are given as human symbols even where the study used another organism, and not in the table's order.

Genes (16): AKR1C1 AKR1C2 AKR1C3 E2F1 GCH1 GPX4 HMOX1 KEAP1 MMP9 NQO1 PTGS2 RPL34 SLC7A11 SNAI1 TWIST1 VIM
Column: 41420_2024_Article_1854.nxml--Name

Paper: PMC10874395
